Paper: PMC6570483 (part 2 of 2)
Gene lists read by software from the paper's tables and supplementary files (Rummagene). Names were converted to human gene symbols, whatever the organism studied; row order is not kept.

Column: elife-45205-supp3.xlsx-Blad1-Unnamed_1
Caption: protein chaperones and proteasomal subunits is a conserved biological phenomenon (Figure 3—figure supplement 4A–E, **Supplementary file 3**)  Label-free quantification of proteins detected in nucleoli from untreated and heat shocked K562 GFP-CBX8 cells.Table contains LC-MS/MS data, and label-free quantification data of identified proteins in nucleoli isolated from untreated and heat shocked K562 GFP-CBX8 cells
Genes (1439): DDX18, WDR12, KIF4A, DARS1, HSPD1, IFRD2, SNRPE, IMMT, POLR1D, RPRD1A, SMARCAL1, NOL8, USP3, TKT, TIMM44, RPL24, SF3B1, ZC3H4, RSL24D1, ZCCHC8, NKRF, LMNA, UBE2I, THYN1, NAP1L1, EIF3D, ALDOA, DYNC1H1, STRBP, AP3D1, H2AZ2, TUBA1C, GCN1, AFF4, STAU1, PSMC3, UPF1, PRPF6, NAP1L4, GTPBP4, OGFR, EIF3H, RPA2, EZH2, DCUN1D5, EIF4A3, NOP56, RPS2, HNRNPF, KHSRP, EIF2B3, CCT6A, GMPS, KPNB1, EIF2S1, NCAPH2, COPB2, AIFM1, CTNNBL1, CPSF3, CENPQ, TNPO3, RRP8, RPL11, TOE1, PPP2R1A, PPP1R10, AASDHPPT, DECR1, PSMD2, DHX37, ALKBH5, BOP1, NCBP3, DDX24, SMARCA5, PDHB, UBA1, CSNK2A1, NOSIP, HSPA5, RRS1, RBM14, DHX33, KRT9, RPL6, PRPF8, LENG8, RPS27A, NELFCD, LAS1L, NKAP, PSMA1, DNAJB1, WDHD1, ETFB, LTV1, FRG1, ZC3H11A, HNRNPA3, DKC1, PSMD13, TALDO1, NMD3, RPS10, DMAP1, XPO1, NIPSNAP3A, CENPP, FBL, GTPBP10, LLPH, VRK3, APOBEC3C, UTP15, RNPEP, NOL10, ESS2, HMGCS1, KIF2A, ASH2L, RUVBL1, RPL23, TFAM, ACTA1, COMT, THRAP3, IK, H4C1, KARS1, RFC5, CAD, RPS6KA3, SNRNP40, SURF6, MYL12A, STXBP2, RPP38, PSMC5, POLR2H, KNOP1, UHRF1, PSMC2, XPC, TRA2A, ERCC2, APTX, PAK1IP1, USP5, SLC25A1, MED1, CCT5, PARP2, DDX39A, MFAP1, GTF2F1, RPL7A, CTPS1, USP14, CDK9, RCC1L, NUP210, SMC2, C18orf21, UBLCP1, HNRNPA0, ZNF106, NELFB, TUBA1B, IPO9, EXOSC4, MAPK14, EXOSC1, RANBP2, ACADM, SRP14, CDCA8, PDCD11, TUFM, UTP4, ACAT1, STXBP1, ATAD2, RTF2, ETFA, DHX30, SUMO1, PSPC1, ESCO2, PSMC4, ECHS1, COLGALT1, MORC3, GLRX3, INTS5, EXOC1, RFC1, POLD1, CT45A3, DDX49, RO60, KRT1, ECH1, EIF2S3, ATP5MF, PPAN, RPL30, RNF20, NOC4L, GOT2, PPM1F, RFC3, TGM2, RPS27, MED14, MPG, NSD3, RPL13A, RPL36, PRPF38A, NELFE, PELO, HSPA4, BRD7, ANP32B, HIC2, OLA1, RBM28, NMNAT1, KIF22, FYTTD1, CIRBP, U2AF2, TUBB8, SNRPA, MCM3, PRAME, SNRPD1, CCDC86, JMJD6, PPWD1, CHTOP, SHOC2, NOP58, ACLY, SAMD1, RPL26L1, TFIP11, APOBEC3B, ZNF184, NUP155, RPN1, CWF19L1, CTCF, NOP53, PRPF19, NSA2, ADRM1, FLYWCH1, SET, TRIM41, PKM, INTS11, GTF2H1, CDC45, ATR, PTGES3, AQR, PSMD11, ATRIP, ALYREF, SUMO2, GSTK1, MDN1, RNGTT, LCP2, ACTG1, ATAD3B, ANLN, RUVBL2, NPLOC4, PTBP3, PNN, PCBP1, NIP7, CFL1, AKR1C1, KRT6A, EWSR1, SEC23B, RACK1, SLU7, DOCK11, PRPF3, VCP, PICALM, CEBPZ, DCAF1, DDX46, NMT1, ATM, INCENP, RAD50, SF3B2, HJURP, MYBBP1A, ECI1, MCM4, EXOC2, PCNA, FLNA, HSPA9, SMARCC1, SCML2, GTF2I, LEO1, HEATR1, PPP4R3B, DNAJB6, ADAR, BAG2, PYCR1, EEF1D, POLR1C, NOLC1, CKAP5, KAT8, ABCF2, PAF1, H3C15, SAGE1, TXNIP, KPNA2, MAK16, RPP30, RPL7L1, ZCCHC9, STAT1, GPKOW, LIG1, PSMC1, UTP3, RPL23A, MPHOSPH10, TYMS, PTBP1, HNRNPAB, RANBP1, NOP16, LARS1, SDAD1, ECPAS, HNRNPLL, AKAP8L, PSMA6, BTK, EIF4A1, VDAC2, PRPF40A, NUP153, CLIC1, TEX10, ANXA1, VPS35, INTS9, CCT3, EED, BAG5, METAP1, REXO4, IMP4, SMC5, RPL21, ACACA, SYMPK, CCNH, EIF3A, ANXA5, PPID, SNU13, MLLT1, NUP85, ATP5PB, WDR74, DDOST, TOP1, BZW1, PA2G4, ECT2, KIFC1, IPO11, RCC2, MTCH2, TTI1, FKBP5, TOMM40, FUS, HNRNPH3, ELOA, TOMM70, SRSF5, IPO5, EIF4G2, EIF3B, NIPBL, DHX16, COPG1, SLIRP, TPT1, EIF3G, PSMD5, PPP1CA, PDCD6, RBM39, PRP4K, DDX21, DHX8, TRAP1, RIOX1, H2BC21, EIF2D, MSH2, PRIM1, SSR4, ABCE1, BRIX1, C1QBP, GSTP1, CCNA2, PAFAH1B3, APEX1, ARHGAP11A, CHLSN, PLRG1, RIF1, TOP2B, UBR4, TCOF1, RPS18, TMPO, GSTM3, UCK2, EXOSC2, PNMA8A, TRMT6, SMARCD2, NLE1, SAR1A, NASP, POLD3, PPIG, CD2BP2, ZNF451, NSMCE4A, TRA2B, RPL8, CDC5L, PDLIM7, TIMELESS, NPM1, GPATCH4, RPS8, BRD4, PGD, HMGB1, UTP14A, MAGOH, TNPO1, RFC4, SMARCB1, SHMT2, PARP1, SUB1, PSMB4, INTS14, CSDE1, SRSF11, HNRNPA2B1, URB1, DDX27, U2SURP, MTREX, CDK2, TERF2IP, FARSA, TUBG1, STAT5B, AGAP3, TSPYL1, EHD1, ORC2, RBM19, RPL19, SAP18, ZBTB14, SRFBP1, BRAT1, CPSF6, AATF, UBA2, PHIP, YBX1, RALY, WRNIP1, SNRPN, SUPT16H, DDX10, MRTO4, EMG1, ZNF668, MLH1, VARS1, PHC2, DCAF13, DEK, SSB, SRSF2, POLR2E, AFG2A, LUC7L2, EXOSC3, PPIH, MCM7, LYAR, HMGA1, CPSF7, RAD18, ESYT1, ATIC, PDS5B, ZNF207, POP4, UTP18, DDX50, KDM2A, ILKAP, SMC6, GTF3C2, EHD2, SUN2, ATAD3A, CCT2, STAT5A, NSUN5, SLBP, MCM6, PSMB2, LRWD1, HSPB1, APRT, P4HB, TSLIG3B, ARPC3, TPR, SNRPA1, PPP2R5D, RSU1, ZC3H18, THOC5, RPL12, POP5, FANCD2, CCNK, ARID3A, MBD3, TUT1, RBM25, MAGEC2, NOL11, API5, WRN, RRP15, NOP10, ZNF622, SRRM2, ZFR, NVL, CSE1L, TOR1AIP1, EIF5B, RPL27, MTHFD1, WDR46, SRRM1, HTATSF1, DNAAF5, SSBP1, RNASEH2B, WDR3, HBG1, SRSF7, SAE1, EXOSC5, SNRPG, AARS1, SMC3, SUZ12, PAXBP1, CELF1, GFI1B, CACYBP, HYOU1, HELLS, RAD23B, PRDX3, FAF1, PHF8, FNTA, VDAC1, HAT1, COPG2, ZC3H8, CLTC, NUP214, EEF1G, RPL34, NUP98, LANCL2, RRP12, FIP1L1, XPO7, PHF14, H3C1, SMARCE1, C19orf47, RPS25, RPL18, ORC3, DHX38, PRPF38B, DIMT1, THOC1, UTP25, CALR, PKP3, SART3, OGFOD1, CDC27, EIF1AX, SNRPD3, RRP9, H1-10, DLD, RFC2, ERI1, CWC22, RPS15A, RPL3, IDI1, RRP1, AURKB, ERCC3, ZNF512, BZW2, LAP3, ACO2, ACSM3, FLNC, LRRC59, EIF3M, ABCF1, EXOSC7, BRPF1, TRMT112, MMS19, EIF2A, FARSB, NONO, INTS1, NOM1, TARS1, TCEA1, SFXN1, SEC31A, EIF4A2, PRIM2, EIF3K, NUP62, RPS15, IPO7, GTPBP2, DDX20, HMBS, LMNB1, PWP1, HNRNPU, TCP1, ATP5F1C, LUC7L, MALSU1, BCCIP, DDX19A, OAT, SRSF3, CSNK2A2, SKIC8, ACTL6A, SNRNP70, GSTO1, HPF1, MDH2, BRD9, RIOX2, PELP1, KRT5, WEE1, SF3B3, HADHB, POP1, TENT2, DLAT, GAPDH, EEF2, BAZ1B, CMPK1, PSMC6, EXOC4, ELAVL1, TMEM14C, POLR1E, KPNA6, PINX1, MPHOSPH6, RPL14, GMEB2, WDR55, DAP3, NUB1, DNAJC7, DDX42, CACTIN, COPA, WDR43, NUP188, MED15, SLC25A5, HSPH1, RPS3A, RRP7A, ACOT13, TXNRD2, PLK1, DDX1, HNRNPC, GNL2, KAT7, DHX9, MCM10, KDM1A, XRCC1, RPL22, HSPE1, RBM15, PPIB, CBX5, PSMB1, DDX56, ORC1, EIF6, RPL18A, ARPC4, DDX39B, NOC3L, PPIP5K2, DHFR, USP39, RPL27A, PRDX1, RPL15, BCLAF1, PFKL, SBDS, GCLM, HGH1, SUMO3, VEZF1, ZFP91, AFF1, AAMP, RBMX, KRT10, CS, PSMD7, MSN, WDR1, RPL9, AKR1A1, HBS1L, TTLL12, TRIM28, EEF1A1, PNO1, DDX5, DNTTIP2, GTF2H4, RPL35A, IDH2, UTP23, RBM3, ALDH18A1, SDHA, SPC24, TSR1, RPL13, BLVRB, HSD17B4, RPN2, RPS12, GPI, KIF2C, RPS11, NOL6, RPS7, EPRS1, RPS19BP1, DNM2, PSIP1, ELAC2, RTRAF, KRR1, SRPK2, RPL31, CDK1, MED25, SP100, HMGN2, ALDH5A1, RPF1, CTR9, DENR, HNRNPD, NOL7, CDK5, RBM8A, ARPC2, CSNK2B, SIN3A, SNRPD2, RAD21, DDX6, WDR75, CYCS, RPL7, TOMM34, NOL12, CHD3, HASPIN, THOC2, PSMD4, PCYT1A, FERMT3, EIF5A, THOC3, TOP2A, TRIM33, YWHAG, FASTKD4, CCAR1, PSMA5, HCFC1, TRIP12, CANX, RMP64, KIN, NAT10, MCTS1, KRT8, TTF1, ACTR2, PRDX6, PNKP, ACTR3, GATAD1, PSMB5, NXF1, KRT19, MORC2, RPS4X, CSTF1, MAPK1, RBBP4, GTF3C3, PSMD8, ADH5, DNAJA2, NSMCE3, SMC4, SPTBN1, SLC25A13, NUCLEOLIN, FSCN1, ELL, MTF2, HDAC1, ZNF24, MED23, RANGAP1, MDC1, CCDC59, TPX2, MAGEB2, IPO4, PSMB7, CCNL2, PYCR2, RBM12, PUF60, CENPB, SF3A2, ORC4, GNL3, MEPCE, POLR1A, POLR1B, PHGDH, FEN1, CBX8, URB2, NUP107, DSP, EBNA1BP2, CTCFL, GRWD1, SF3B4, SURF4, KRT4, STUB1, EIF1, RRP36, SERPINH1, PHB1, PPIA, GTF2F2, LBR, TUBB4B, PHF19, DAXX, RPL10A, CMAS, CBX3, ETF1, NCAPD3, ORC5, YWHAQ, HNRNPM, HNRNPH2, XRCC5, MYBL2, DDX17, SMCHD1, ACIN1, WDR48, PSMD6, STIP1, PABPN1, CHERP, LRPPRC, PDS5A, HNRNPK, ANAPC7, PRKDC, SMARCAD1, USP36, SUPT5H, NBN, TUBB, TMA16, FAM50A, EIF3L, GTF2E1, MTA2, EYA3, RPP25L, DAZAP1, ILF2, CDK7, ZC3HAV1, WDR18, WDR5, DNAJA1, TERF2, GTF2H3, RCOR1, RPL4, DDX41, YTHDC1, CENPT, UQCRC1, FNBP4, SLX9, SMC1A, MACROH2A1, ESF1, UQCRC2, RCL1, NUP93, HDAC2, SMU1, RSL1D1, PLEC, HADHA, DDX55, NELFA, PRC1, ARID1A, GANAB, HSPA8, CDK11B, DDX54, PSMD1, TRIM25, UTP20, TTC27, DIS3, RPL38, RSBN1, OTUB1, MNAT1, ATP5F1B, SGO2, RPS24, HBZ, NHP2, PSMA2, LIN28B, RPLP0, GTPBP1, RPS20, EEFSEC, PABPC4, PAK4, KRT13, ANXA6, CCAR2, DUSP11, MSH6, HEATR3, CHD2, H2BC13, ERICH1, RPS16, CHD4, U2AF1, NOP2, PSMA7, PPP1CB, POLR2F, HADH, HSP90AA1, KHDRBS1, WDR82, RACGAP1, ZNF708, EXOSC9, BUB3, TARDBP, AFG3L2, RPL17, ZC3HC1, DNMT1, UBXN1, NUSAP1, JUP, MKI67, GRAP2, CRNKL1, RING1, IGF2BP1, ASCC2, CDC7, ILF3, C8orf33, PARN, RPA1, HDLBP, EXOSC8, NUDCD1, MATR3, TRMT1L, CHD1L, RPS13, H3-3A, SLC25A6, PRKAG1, MAPRE2, PSMA3, GTF2H2C, HNRNPUL2, EXO1, C12orf43, G3BP1, PPIL4, RAVER1, BUD13, TONSL, LARP7, EZR, MPP1, C1orf35, PDIA6, RPS17, ANP32E, RPL5, HNRNPR, PSMA4, GSE1, KRT14, HSP90B1, IMPDH2, RPL35, AK6, XPO5, POLR1G, CDK13, SPTY2D1, KRI1, FASN, CXXC1, UBAC1, STOML2, DIAPH1, CUL1, RIC8A, CTDSPL2, NOP14, SART1, COPB1, ATP5PO, PCF11, PPM1G, EIF3I, OGT, CUL4B, SLC25A3, SEH1L, ZFC3H1, SRRT, TRRAP, NUDC, GTF3C1, PHF6, TUBB2A, RPS9, MTA1, HSP90AB1, MCM2, LMNB2, RPS5, NIFK, ATP5F1A, LETM1, RBM34, NOC2L, CRKL, ZCCHC7, ARPC1B, IWS1, GAR1, RBBP7, XRCC6, ANXA2, XAB2, YWHAB, FTSJ3, IMP3, DNAJC8, ANK1, TFB2M, RPL32, PPIE, NCBP1, NUMA1, NCAPG2, CLIC2, IDH3A, NOL9, CENPL, RBM12B, CENPC, YWHAE, EIF2S2, HSPBP1, SENP3, INTS3, RPS14, BAZ2A, PRDX2, TXNL1, RPS6, PUS1, SRPK1, RPP40, LUC7L3, NSUN2, GATAD2A, RECQL, PABPC1, TECR, TUBB4A, SF1, MRPS34, CWC25, RECQL5, LIG3, TIMM50, H1-4, CCDC71L, RTCB, NQO1, CENPU, ABT1, ENO1, DHX36, MED24, UBA6, FCF1, NUP160, YY1, ZNF800, BRD2, PWP2, OXSR1, MAZ, SPOUT1, TDP2, SENP5, DPF2, USO1, DDB1, MED19, EIF3C, BUD23, DHX15, RPS23, ARHGAP19, FSAF1, AP2B1, PPP2R5C, PDCD6IP, SND1, MAPRE1, CCDC137, RPF2, PRKRA, SRP68, NCAPG, RPL10, ZCCHC17, AP2A1, CKB, RTF1, NGDN, CDC73, PSMD12, HSPA1B, UCHL3, COIL, RNPS1, PAICS, SRSF9, TCERG1, BAG6, NUP205, ATP2A2, SCAF1, H1-5, PRPF31, WDR76, PSMB3, GNL3L, MED17, PCK2, PSMD14, YWHAZ, DDX23, ZBTB7A, RBM27, SRP72, CENPN, MAGED2, CWC27, BAZ1A, MRE11, FDXR, PDIA4, PDCD2L, RPL28, G6PD, CFAP20, RPSA, ISG20L2, TENT4B, KRT2, ZNF593, CMTR1, MYL6, GTF2E2, KPNA4, SF3A3, STAG2, NSD2, TK1, HNRNPDL, SSRP1, ZNF888, USP7, USP48, DDX51, RCC1, SPAST, SRSF1, EIF4G1, SRP9, SP3, IARS1, CCT8, BUD31, SF3A1, NPM3, SNIP1, CCT4, GATA1, RAE1, CCT7, PSMD3, TRMT2A, STAT3, DDX47, WDR36, YARS1, RBM10, RBM4, PUM3, RNF40, ZNF326, GTF3C5, EXOSC10, PDIA3, DROSHA, FANCI, DDX52, BLM, TBL3, DDX31, TFRC, KPNA3, SEC24C, HP1BP3, AP2S1, WARS1, VDAC3, EFTUD2, POLR1F, RPS3, SNRNP200, HSD17B10, ATAD5, CIT, GART, NCAPD2, PCBP2, RAN, MCM5, FBLL1, NUDT21, CRYZ, BMS1, NSMCE1, POLA2, PPP2R1B, SFPQ, EIF3E, LONP1, CENPI, DDX3X, SRBD1, CDKN2AIP, CWF19L2, PCID2, RRP1B, INTS4, SLTM, HLTF, BLVRA, MT-CO2, CMSS1, WDR89, ATP6V1C1, TOPBP1, UTP6, ANP32A, HNRNPL, IFT25, PBRM1, UTP11, PBK, FH, WBP11, SYNCRIP, VRK1, DRG1, TAGLN2, UBTF, NAA40, RNH1, EIF3F, PPIL2, FXR1, PRPF4, EXOSC6, SNRPB2, NOP9, VIM, CENPV, HNRNPH1, HNRNPA1, BRD1, ARCN1, SUPV3L1, CBX1, RARS1, PUS7, YLPM1, UCHL5, SMARCA4, PPP1CC, PES1, PHB2, STRAP, ARHGEF2, BYSL, CHD1, SAP30BP, XRN2, HNRNPUL1, SKP1, MBD4, SAFB, HMGB2
